Paper: PMC11892551
Gene lists read by software from the paper's tables and supplementary files (Rummagene). Names were converted to human gene symbols, whatever the organism studied; row order is not kept.

Column: oyae350_suppl_supplementary_tables_1_figures_1-2.docx-0-APC
Genes (15): BCL7A, CCND3, CHD2, DUSP2, FBXW7, H1-5, IRF4, KLHL6, MFHAS1, NSD2, NT5C2, PLCG2, RRAGC, SOCS1, TET2

Column: oyae350_suppl_supplementary_tables_1_figures_1-2.docx-0-ARID1A
Genes (15): BIRC3, CCR4, CDC50A, CHD8, EBF1, FOXO1, HVCN1, ITPKB, KMT2B, MYC, PAX5, POT1, SAMHD1, SP140, XPO1

Column: oyae350_suppl_supplementary_tables_1_figures_1-2.docx-0-ARID2
Genes (15): BRAF, CD28, CIITA, EP300, FYN, ID3, JAK1, KMT2C, MYCN, PDGFRB, PPM1D, SETD1B, SPEN, TNFAIP3, ZAP70

Column: oyae350_suppl_supplementary_tables_1_figures_1-2.docx-0-ATM
Genes (15): BTG1, CD58, CREBBP, EPHA7, GNA13, IDH1, JAK2, KMT2D, MYD88, PHF6, PRDM1, SETD2, STAT3, TNFRSF14, ZFP36L1

Column: oyae350_suppl_supplementary_tables_1_figures_1-2.docx-0-B2M
Genes (15): BTG2, CD79A, CXCR4, EZH2, GNAI2, IDH2, JAK3, KRAS, NFKBIA, PIK3R1, PRKCB, SF3B1, STAT5B, TP53, ZMYM3

Column: oyae350_suppl_supplementary_tables_1_figures_1-2.docx-0-BCL10
Genes (14): BTK, CD79B, DDX3X, FAS, H1-2, IGLL5, JUNB, MAP2K1, NOTCH1, PIM1, PTEN, SGK1, STAT6, TRAF3

Column: oyae350_suppl_supplementary_tables_1_figures_1-2.docx-0-BCL2
Genes (14): CARD11, CDKN2A, DNMT3A, FAT1, H1-3, IKZF1, KIT, MED12, NOTCH2, PIM2, PTPN1, SMARCA4, TBL1XR1, UBE2A

Column: oyae350_suppl_supplementary_tables_1_figures_1-2.docx-0-BCL6
Genes (14): CCND1, CDKN2B, DTX1, FBXO11, H1-4, IKZF2, KLF2, MEF2B, NRAS, PLCG1, RHOA, SMO, TCF3, UBR5
